Gene lists read by software from the paper's tables and supplementary files (Rummagene). Names were converted to human gene symbols, whatever the organism studied; row order is not kept.

Genes (15): ADA, CCL2, CSF1, CXCL1, CXCL10, CXCL5, CXCL6, CXCL9, GDNF, IL18, KITLG, NGF, OSM, S100A12, TNF
Column: Table_2.xlsx-Sheet2-Outcome; Table_2.xlsx-Sheet5-Outcome

Paper: PMC11176513
